Paper: PMC7930801
Gene lists read by software from the paper's tables and supplementary files (Rummagene). Names were converted to human gene symbols, whatever the organism studied; row order is not kept.

Column: EMS118436-supplement-Supplementary_Tables_1_17.xlsx-Supplementary_Table_10-Supplementary_Table_10_Rare_and_familial_genetic_mutations_associated_with_Parkinsonism
Caption: as expected, associations with salient tissues. For example, as shown in Fig. 1d and **Supplementary Table 1**
Genes (64): AFG3L2 AP5Z1 APOE APP ATP13A2 ATP1A3 ATP6AP2 ATXN3 CHCHD10 CHMP2B CLN3 COASY CP DCTN1 DNAJC12 DNAJC13 DNAJC6 FBXO7 FMR1 FTL GCH1 GRN KIF5A MAPT MECP2 NR4A2 PANK2 PDE10A PDGFB PDGFRB PINK1 PLA2G6 POLG PPP2R2B PRKAR1B PRKN PRKRA PRNP PSEN1 PSEN2 PTS SLC18A2 SLC20A2 SLC30A10 SLC39A14 SLC6A3 SNCA SNCAIP SNCB SORL1 SYNJ1 TAF1 TBP TH TMEM106B TMEM240 TOMM40 TREM2 TWNK VCP VPS13A VPS13C WDR45 XPR1
